Gene lists read by software from the paper's tables and supplementary files (Rummagene). Names were converted to human gene symbols, whatever the organism studied; row order is not kept.

Genes (11): RSPH3, PPOX, CAPS2, WDR19, DRC10, DNAAF6, SLC27A2, C10orf95, CFAP77, ANKRD65, NWD1
Column: 41598_2025_12661_MOESM1_ESM.pdf-222-Unnamed_0; 41598_2025_12661_MOESM1_ESM.pdf-222-Unnamed_3

Genes (10): CCDC24, ZNF440, ODAD3, BAIAP3, FRMPD2, INHBB, LCA5L, AGBL2, ATP9A, ERLN
Column: 41598_2025_12661_MOESM1_ESM.pdf-223-Unnamed_0; 41598_2025_12661_MOESM1_ESM.pdf-223-Unnamed_3

Genes (10): EFHC2, EHF, DUSP18, ODAD4, KIF27, LIAT1, LCA5, MORN1, CATIP, KIF19
Column: 41598_2025_12661_MOESM1_ESM.pdf-224-Unnamed_0; 41598_2025_12661_MOESM1_ESM.pdf-224-Unnamed_3

Genes (8): LZTFL1, ENKD1, DNAAF11, MAP1A, FUZ, BCO2, BICDL2, IFT56
Column: 41598_2025_12661_MOESM1_ESM.pdf-225-Unnamed_0; 41598_2025_12661_MOESM1_ESM.pdf-225-Unnamed_3

Genes (8): SORBS2, CFAP96, MAP1B, KLHDC9, GLIS3, COL21A1, ITGB8, EFHB
Column: 41598_2025_12661_MOESM1_ESM.pdf-226-Unnamed_0

Genes (9): KLHDC9, MAP1B, IGSF10, EFHB, COL21A1, GLIS3, CFAP96, ITGB8, SORBS2
Column: 41598_2025_12661_MOESM1_ESM.pdf-226-Unnamed_3

Genes (9): SLC22A23, KNDC1, FSD1L, FYB2, LAMC2, CLBA1, EPPIN, IGF2BP2, TCTN2
Column: 41598_2025_12661_MOESM1_ESM.pdf-227-Unnamed_0; 41598_2025_12661_MOESM1_ESM.pdf-227-Unnamed_3

Genes (9): IL20RA, ZNF487, DRC4, CMTM4, ENPP5, TRIP13, TTC29, ZNF273, LRRC49
Column: 41598_2025_12661_MOESM1_ESM.pdf-228-AC1

Genes (10): IL20RA, ZNF487, CMTM4, TRIP13, ZNF273, ENPP5, DRC4, LRRC49, TTC29, PALMD
Column: 41598_2025_12661_MOESM1_ESM.pdf-228-AC1_1

Genes (9): SHANK2, C8orf34, CGN, EFCAB12, WFDC6, LMLN, TMEM45B, GAS2L2, FBXO36
Column: 41598_2025_12661_MOESM1_ESM.pdf-229-Unnamed_0; 41598_2025_12661_MOESM1_ESM.pdf-229-Unnamed_3

Genes (11): FBXW9, CFAP184, IL5RA, MAP6, MORN3, TEKT4, ICA1L, TJP3, DRC2, PIERCE2, SIX1
Column: 41598_2025_12661_MOESM1_ESM.pdf-230-Unnamed_0; 41598_2025_12661_MOESM1_ESM.pdf-230-Unnamed_3

Genes (11): CFAP58, WDR35, FBXO15, ANKMY1, FAM47E, DNAH1, LRRC74B, USP43, UNC119B, DRC7, SMIM5
Column: 41598_2025_12661_MOESM1_ESM.pdf-231-Unnamed_0; 41598_2025_12661_MOESM1_ESM.pdf-231-Unnamed_3

Genes (9): BAIAP2L1, TSNAXIP1, STPG1, CCDC157, NAT1, LRRC4, CCDC81, TTC12, TTLL7
Column: 41598_2025_12661_MOESM1_ESM.pdf-232-Unnamed_0

Genes (10): CCDC81, TSNAXIP1, CCDC157, LRRC4, STPG1, NAT1, BAIAP2L1, TTC12, TTLL7, BICC1
Column: 41598_2025_12661_MOESM1_ESM.pdf-232-Unnamed_4

Genes (10): IQANK1, KIAA0825, C6orf132, HSPA4L, LRRC43, PRR15, DZANK1, C2orf81, CERKL, FAM161A
Column: 41598_2025_12661_MOESM1_ESM.pdf-233-Unnamed_0; 41598_2025_12661_MOESM1_ESM.pdf-233-Unnamed_3

Genes (10): SLFN13, CDH1, SPAG1, TRIM2, PLEKHB1, ALMS1, RUVBL1, C12orf75, SLPI, DYNC2I2
Column: 41598_2025_12661_MOESM1_ESM.pdf-234-Unnamed_0; 41598_2025_12661_MOESM1_ESM.pdf-234-Unnamed_3

Genes (9): CCP110, TDRP, KRTCAP3, FAIM, FLNB, CEP41, LIPH, COBL, LRIG1
Column: 41598_2025_12661_MOESM1_ESM.pdf-235-Unnamed_0

Genes (11): CCN2, FAIM, IGF1R, TDRP, COBL, LIPH, KRTCAP3, FLNB, CCP110, LRIG1, CEP41
Column: 41598_2025_12661_MOESM1_ESM.pdf-235-Unnamed_1

Genes (8): ULK4, CYB561, KIF3A, KRT19, JPT2, P4HA2, GON7, UBXN11
Column: 41598_2025_12661_MOESM1_ESM.pdf-236-Unnamed_0

Genes (11): UBXN11, JPT2, CYB561, P4HA2, KIF3A, KRT19, TEAD1, IFT57, GON7, MLF1, ULK4
Column: 41598_2025_12661_MOESM1_ESM.pdf-236-Unnamed_2

Genes (8): IRX3, CFAP298, CENPM, DHCR24, PRDX5, PTPRN2, LMO3, COQ4
Column: 41598_2025_12661_MOESM1_ESM.pdf-237-Unnamed_0

Genes (11): PTPRN2, IRX3, FILIP1, DHCR24, LMO3, PRDX5, CENPM, CD59, ENAH, CFAP298, COQ4
Column: 41598_2025_12661_MOESM1_ESM.pdf-237-Unnamed_1

Genes (9): TACSTD2, SMPD2, KRT18, TACC2, TTC21B, ACYP1, TSPAN31, SDC4, LXN
Column: 41598_2025_12661_MOESM1_ESM.pdf-238-Unnamed_0

Genes (11): KRT18, TSPAN3, LXN, TTC21B, TACSTD2, SDC4, NUCB2, SEMA3C, TACC2, SMPD2, ACYP1
Column: 41598_2025_12661_MOESM1_ESM.pdf-238-Unnamed_2

Genes (7): CROCC, MYEF2, NEDD4L, CLDN7, DTX3, POLR2I, IFT74
Column: 41598_2025_12661_MOESM1_ESM.pdf-239-Unnamed_0

Genes (11): ARL3, NEDD4L, MYEF2, CLDN7, DTX3, POLR2I, HMGN3, COPRS, IFT74, CROCC, GSTP1
Column: 41598_2025_12661_MOESM1_ESM.pdf-239-Unnamed_1

Genes (7): HSPBP1, CERS4, DYNLT1, RRAD, SSBP4, FDXR, FAM184A
Column: 41598_2025_12661_MOESM1_ESM.pdf-240-Unnamed_0

Genes (11): UNC93B1, RRAD, CERS4, FDXR, HSBP1, EPHX1, EFEMP1, SSBP4, HSPBP1, DYNLT1, FAM184A
Column: 41598_2025_12661_MOESM1_ESM.pdf-240-Unnamed_1

Genes (8): ANK3, CEP83, PIGR, FOLR1, SRI, HOOK1, AP1M2, MGST1
Column: 41598_2025_12661_MOESM1_ESM.pdf-241-Unnamed_0

Genes (11): MGST1, ANK3, SRI, ZC2HC1A, HOOK1, ALCAM, CRIP2, FOLR1, PIGR, AP1M2, CEP83
Column: 41598_2025_12661_MOESM1_ESM.pdf-241-Unnamed_1

Genes (9): DUOX1, CSTPP1, LMO7, IK, SLC25A29, ZNHIT2, ERBB2, GOLM1, VCF2
Column: 41598_2025_12661_MOESM1_ESM.pdf-242-Unnamed_0

Genes (11): CSTPP1, VCF2, SLC25A29, DGKH, CYSTM1, GOLM1, IK, DUOX1, LMO7, ZNHIT2, ERBB2
Column: 41598_2025_12661_MOESM1_ESM.pdf-242-Unnamed_1

Genes (8): NHSL3, PCSK1N, TMEM107, ABCA5, APPL2, MUC1, ABHD2, IQCE
Column: 41598_2025_12661_MOESM1_ESM.pdf-243-Unnamed_0

Genes (11): MUC1, TMEM107, PCSK1N, IQCE, PLXNB2, ABHD2, EXPH5, APPL2, ABCA5, NHSL3, AFDN
Column: 41598_2025_12661_MOESM1_ESM.pdf-243-Unnamed_1

Genes (8): MAL2, KIAA1671, IFT80, MED25, KLF5, SAXO6, NUDC, UBAC1
Column: 41598_2025_12661_MOESM1_ESM.pdf-244-Unnamed_0

Genes (10): SYNE1, TMEM98, SAXO6, KLF5, UBAC1, IFT80, KIAA1671, MED25, MAL2, NUDC
Column: 41598_2025_12661_MOESM1_ESM.pdf-244-Unnamed_1

Genes (9): PRRG4, BCAS3, DNPH1, DALRD3, RPGR, TMEM68, ERGIC3, CITED4, GALNS
Column: 41598_2025_12661_MOESM1_ESM.pdf-245-Unnamed_0

Genes (11): GALNS, DNPH1, RPGR, CITED4, SUN1, ODF2L, BCAS3, ERGIC3, PRRG4, DALRD3, TMEM68
Column: 41598_2025_12661_MOESM1_ESM.pdf-245-Unnamed_1

Genes (6): ZNF664, ZSCAN18, KANSL1L, F11R, WDR13, TSTD1
Column: 41598_2025_12661_MOESM1_ESM.pdf-246-Unnamed_0

Genes (11): DNAJA4, TSTD1, PLEKHA5, PGRMC1, ZSCAN18, DSTN, KANSL1L, F11R, WDR13, ZNF664, ANXA2
Column: 41598_2025_12661_MOESM1_ESM.pdf-246-Unnamed_1

Genes (7): IFT25, ATP5IF1, MZF1, SLC44A1, ABCC5, DPY30, MYB
Column: 41598_2025_12661_MOESM1_ESM.pdf-247-Unnamed_0

Genes (11): MZF1, DPY30, ATP5IF1, AKAP9, CD9, MYB, IFT25, ATP2A2, ABCC5, PKIG, GNA11
Column: 41598_2025_12661_MOESM1_ESM.pdf-247-Unnamed_1

Genes (7): ANKRD26, CLDN11, CTTN, OCEL1, SQLE, CEP290, XPNPEP2
Column: 41598_2025_12661_MOESM1_ESM.pdf-248-Unnamed_0

Genes (11): CTTN, SGMS2, CEP290, CLDN1, SQLE, SPINT2, TSC22D1, APP, OCEL1, ANKRD26, DENND2B
Column: 41598_2025_12661_MOESM1_ESM.pdf-248-Unnamed_1

Genes (7): GALNT3, SMYD2, C5orf15, STRBP, CXADR, CDC16, NQO1
Column: 41598_2025_12661_MOESM1_ESM.pdf-249-Unnamed_0

Genes (11): STRBP, NQO1, CXADR, CIB1, C5orf15, NR2F2, ABI2, SMYD2, GALNT3, CDC16, PAPSS1
Column: 41598_2025_12661_MOESM1_ESM.pdf-249-Unnamed_1

Genes (6): INSR, GDF15, CFAP36, UFC1, ECI2, OSBPL3
Column: 41598_2025_12661_MOESM1_ESM.pdf-250-Unnamed_0

Genes (11): ECI2, PBX1, PROS1, ANXA4, CFAP36, GDF15, UFC1, OSBPL3, INSR, ZKSCAN1, RND3
Column: 41598_2025_12661_MOESM1_ESM.pdf-250-Unnamed_1

Genes (6): TP53BP1, CARS1, NEK1, EVA1C, ARHGAP1, TUBGCP2
Column: 41598_2025_12661_MOESM1_ESM.pdf-251-Unnamed_0

Genes (11): TP53BP1, GTF2I, TUBGCP2, ARHGAP1, GLT8D1, NEK1, SCPEP1, SELENOW, CARS1, EVA1C, DNAJC10
Column: 41598_2025_12661_MOESM1_ESM.pdf-251-Unnamed_2

Genes (7): FAM13A, MSI2, SLC20A2, SELENBP1, ANAPC4, RAB25, PITPNM1
Column: 41598_2025_12661_MOESM1_ESM.pdf-252-84

Genes (11): NUPR1, PITPNM1, FAM13A, MSI2, SLC20A2, NFIA, RAB25, MARCKS, CYB5A, SELENBP1, ANAPC4
Column: 41598_2025_12661_MOESM1_ESM.pdf-252-8

Genes (10): H2AJ, MFSD6, IRX2, SLC35A3, RHOU, KCTD12, TMEM59, CCDC88C, IFI27, HACD4
Column: 41598_2025_12661_MOESM1_ESM.pdf-253-Unnamed_1

Genes (9): ADPRS, WDR73, PRKAR1A, MRPL40, FARP1, SPPL2B, TMEM91, NFIB, BBIP1
Column: 41598_2025_12661_MOESM1_ESM.pdf-254-Unnamed_0

Genes (11): MRPL40, PCM1, SPPL2B, FARP1, WDR73, ADPRS, LIMCH1, PRKAR1A, NFIB, TMEM9, BBIP1
Column: 41598_2025_12661_MOESM1_ESM.pdf-254-Unnamed_2

Genes (11): TRAK1, SCAMP4, EMP2, AZIN1, SLC25A4, SCCPDH, PDLIM1, TM9SF2, CEP164, CCN1, PLAC8
Column: 41598_2025_12661_MOESM1_ESM.pdf-255-Unnamed_0

Genes (6): GFPT1, WEE1, PHTF1, LRBA, CYB5D1, UGDH
Column: 41598_2025_12661_MOESM1_ESM.pdf-256-Unnamed_0

Genes (11): GAS6, GFPT1, SPTBN1, PHTF1, HDLBP, NDFIP2, LRBA, UGDH, CYB5D1, WEE1, YBX3
Column: 41598_2025_12661_MOESM1_ESM.pdf-256-Unnamed_1

Genes (8): ETNK1, HADH, SMIM19, ENOSF1, TC2N, PMM1, POLD2, SERPINB6
Column: 41598_2025_12661_MOESM1_ESM.pdf-257-Unnamed_0

Genes (11): YWHAE, LGALS3, ENOSF1, PMM1, ETNK1, AKR7A2, SMIM19, SERPINB6, TC2N, POLD2, HADH
Column: 41598_2025_12661_MOESM1_ESM.pdf-257-Unnamed_2

Genes (11): SOX4, PDK4, ABCD3, CFH, S100A11, HECTD1, BCL2L1, C9orf72, CLSTN1, CFAP410, PPP2CB
Column: 41598_2025_12661_MOESM1_ESM.pdf-258-Unnamed_0

Genes (6): CNTRL, CXCL17, RPA3, EVI5, TMEM14B, TP53INP1
Column: 41598_2025_12661_MOESM1_ESM.pdf-259-Unnamed_0

Genes (10): SLC25A36, EVI5, CXCL17, SYNE2, RPA3, TP53INP1, SSBP2, TMEM14B, RBM47, CNTRL
Column: 41598_2025_12661_MOESM1_ESM.pdf-259-Unnamed_1

Genes (11): CYB5R1, B3GNT5, GPX4, PPP4R1, GOLM2, HIPK3, CTNNA1, PCNX4, PGM2L1, PDE4DIP, STING1
Column: 41598_2025_12661_MOESM1_ESM.pdf-260-Unnamed_1

Genes (11): TAX1BP1, MORF4L2, PSMB5, ATXN2, BCL6, SSBP3, CD164, ENPP4, NELFE, EPS8, IFT20
Column: 41598_2025_12661_MOESM1_ESM.pdf-261-Unnamed_1

Genes (6): ATP1B1, DPM3, LYPLA2, PNKD, VPS25, GCLM
Column: 41598_2025_12661_MOESM1_ESM.pdf-262-Unnamed_0

Genes (11): GCLM, DPM3, PNKD, ANKRD37, UGCG, SMIM14, PCBD1, LYPLA2, ATP1B1, MAP3K13, VPS25
Column: 41598_2025_12661_MOESM1_ESM.pdf-262-Unnamed_1

Genes (11): MBTPS1, NBEAL1, HIPK1, PLPP5, UBE2H, NDUFC1, PTOV1, VPS35, TYMP, CAPN2, SUDS3
Column: 41598_2025_12661_MOESM1_ESM.pdf-263-Unnamed_1

Genes (7): ZNF106, TUBA1A, CHMP5, NDUFAF3, SESN1, TPM1, ECHDC2
Column: 41598_2025_12661_MOESM1_ESM.pdf-264-Unnamed_1

Genes (6): SYTL1, MIA2, NDUFV3, TBCA, RCAN3, SLAIN2
Column: 41598_2025_12661_MOESM1_ESM.pdf-265-Unnamed_0

Genes (11): BNIP3, RCAN3, AHI1, SLAIN2, TBCA, NDUFV3, STOM, MIA2, HMGN2, MICOS13, SYTL1
Column: 41598_2025_12661_MOESM1_ESM.pdf-265-Unnamed_1

Genes (11): JOSD2, TMEM238, CTSS, LENG8, BANF1, GTF2H5, CFAP20, DDX17, CAST, PPP1R7, COA3
Column: 41598_2025_12661_MOESM1_ESM.pdf-266-Unnamed_2

Genes (11): CSTB, TMEM123, HACD3, TUSC2, MGST3, TMEM50B, LMBRD1, NDUFAB1, COX6A1, HDGF, DYNLRB1
Column: 41598_2025_12661_MOESM1_ESM.pdf-267-Unnamed_1

Genes (11): TECR, GSN, SINHCAF, NFIC, PDIA4, PRDX3, CHMP2A, NANS, PPP4R3B, GCC2, IFI6
Column: 41598_2025_12661_MOESM1_ESM.pdf-268-Unnamed_1

Genes (11): PHIP, TUFM, CFDP1, LMAN1, CHCHD5, VAMP8, CELF1, SRP9, PPDPF, FKBP2, CTSH
Column: 41598_2025_12661_MOESM1_ESM.pdf-269-Unnamed_1

Genes (10): ANXA11, SEM1, AQP3, NDUFA3, RB1CC1, NUDT4, S100A13, PIN1, VDAC3, NDUFB1
Column: 41598_2025_12661_MOESM1_ESM.pdf-270-Unnamed_2

Genes (11): BASP1, CLTA, TOB1, NDUFB7, MPC2, PLCG2, MRPL41, TMF1, SYPL1, CANX, VAPA
Column: 41598_2025_12661_MOESM1_ESM.pdf-271-Unnamed_1

Genes (10): ROMO1, GOLGB1, FIS1, CTNNB1, UQCR10, CRIP1, MRPL57, ATP1A1, NDUFC2, NDUFA1
Column: 41598_2025_12661_MOESM1_ESM.pdf-272-Unnamed_1

Genes (11): RTKN2, AGER, CAV1, TMEM258, CEBPD, ATP5MF, HSPB1, GPRC5A, EMP2, LMO7, NDUFB10
Column: 41598_2025_12661_MOESM1_ESM.pdf-273-Unnamed_1

Genes (11): MYL9, TSPAN13, ADIRF, AQP4, CAV2, CLDN18, KRT7, SLC39A8, FXYD3, CYP4B1, KRT19
Column: 41598_2025_12661_MOESM1_ESM.pdf-274-Unnamed_4

Genes (10): VEGFA, TNNC1, CLIC5, ALCAM, HOPX, LIMCH1, SUSD2, ANXA3, PCYOX1, ANKRD29
Column: 41598_2025_12661_MOESM1_ESM.pdf-275-Unnamed_4

Genes (8): WWC2, COL4A3, UPK3B, SCEL, LAMA3, CADM1, CLIC3, ANOS1
Column: 41598_2025_12661_MOESM1_ESM.pdf-276-Unnamed_0

Genes (11): TACSTD2, WWC2, CADM1, ANOS1, FOLR1, LAMA3, UPK3B, MYO1B, COL4A3, CLIC3, SCEL
Column: 41598_2025_12661_MOESM1_ESM.pdf-276-Unnamed_4

Genes (10): SEMA5A, NCKAP5, GAS6, CYBRD1, MS4A15, FMO2, NEDD4L, SEMA3B, SFTA2, ABCA1
Column: 41598_2025_12661_MOESM1_ESM.pdf-277-Unnamed_4

Genes (11): PTPRF, EPCAM, KRT18, WFS1, SDC1, NKX2-1, COL12A1, NDNF, DHCR24, NTM, C19orf33
Column: 41598_2025_12661_MOESM1_ESM.pdf-278-Unnamed_4

Genes (10): RNASE1, ITGA3, EPB41L5, NEBL, ITLN2, TNS1, PEG10, COL4A4, NPNT, IRX2
Column: 41598_2025_12661_MOESM1_ESM.pdf-279-Unnamed_4

Genes (10): MSLN, BCAM, CST6, PLS3, MYRF, PLLP, EFEMP1, GJA1, PRSS8, EFNA1
Column: 41598_2025_12661_MOESM1_ESM.pdf-280-Unnamed_4

Genes (8): C1orf198, DAPK2, GGTLC1, FLRT3, ATOH8, SLC1A1, GPM6A, MAGI3
Column: 41598_2025_12661_MOESM1_ESM.pdf-281-Unnamed_0

Genes (11): C1orf198, FLRT3, DAPK2, EPS8L2, SLC1A1, ATOH8, GPM6A, GGTLC1, TMEM125, MAGI3, AGRN
Column: 41598_2025_12661_MOESM1_ESM.pdf-281-Unnamed_4

Genes (10): SCNN1A, SELENBP1, CXADR, ABCA8, C1orf116, TEAD1, LIMD1, PATJ, VSIG2, LAMB3
Column: 41598_2025_12661_MOESM1_ESM.pdf-282-Unnamed_4

Genes (9): PRKCZ, EGFR, NDST1, PKDCC, EHD2, GALNT5, SEMA3E, LAMA5, PEBP4
Column: 41598_2025_12661_MOESM1_ESM.pdf-283-Unnamed_0

Genes (11): COL8A1, GALNT5, EHD2, EGFR, NDST1, SEMA3E, CRYAB, PEBP4, PKDCC, LAMA5, PRKCZ
Column: 41598_2025_12661_MOESM1_ESM.pdf-283-Unnamed_4

Genes (11): ERBB3, PHLDB2, ATP13A4, SCAI, PTPN21, HSPG2, TTLL7, NAV2, FSTL3, COL4A2, PARD6B
Column: 41598_2025_12661_MOESM1_ESM.pdf-284-Unnamed_4

Genes (11): MAP2, MYH14, ITGB6, LIPH, CGN, FILIP1, ERBB2, SCNN1B, KLK11, PDGFA, SGCE
Column: 41598_2025_12661_MOESM1_ESM.pdf-285-Unnamed_4

Genes (8): RANBP17, ALS2CL, PDPN, EVA1A, SCD5, NXN, MYO5C, CGNL1
Column: 41598_2025_12661_MOESM1_ESM.pdf-286-Unnamed_0

Genes (10): LAMC2, NXN, SCD5, CGNL1, RANBP17, ALS2CL, FZD6, MYO5C, PDPN, EVA1A
Column: 41598_2025_12661_MOESM1_ESM.pdf-286-Unnamed_4

Genes (8): LMTK1, FAM174B, FZD5, RNF128, PLXNA1, SYNPO, TGFB2, VEPH1
Column: 41598_2025_12661_MOESM1_ESM.pdf-287-Unnamed_0

Genes (9): LMTK1, TGFB2, FZD5, FAM174B, DDR1, PLXNA1, RNF128, VEPH1, SYNPO
Column: 41598_2025_12661_MOESM1_ESM.pdf-287-Unnamed_4

Genes (7): CDH12, MMP28, HSD17B6, DENND3, RAB17, SPINT1, AMOTL2
Column: 41598_2025_12661_MOESM1_ESM.pdf-288-Unnamed_0

Genes (10): HSD17B6, DENND3, SLC34A2, AMOTL2, CD151, CDH1, MMP28, RAB17, SPINT1, MYO1C
Column: 41598_2025_12661_MOESM1_ESM.pdf-288-Unnamed_2

Genes (10): F3, ABLIM1, LAMB2, MGLL, DLC1, TIMP3, PPFIBP1, COL4A1, RDX, FARP1
Column: 41598_2025_12661_MOESM1_ESM.pdf-289-Unnamed_2

Genes (11): SLC40A1, PEAK1, SPRYD7, GOLGA8B, KRT8, PAPSS2, SESTD1, DST, SPTBN1, F11R, APLP2
Column: 41598_2025_12661_MOESM1_ESM.pdf-290-Unnamed_2

Genes (11): RRAS, RBMS3, RASSF7, TACC2, TSPAN12, RAB25, CD9, CKB, ATP11A, KANK2, PDZK1IP1
Column: 41598_2025_12661_MOESM1_ESM.pdf-291-Unnamed_2

Genes (11): MAL2, HEG1, RHOBTB3, TMEM63B, ALDH3B1, LMO3, CD55, DSTN, ID4, RARRES2, FSTL1
Column: 41598_2025_12661_MOESM1_ESM.pdf-292-Unnamed_2

Genes (10): SPINT2, SELENOP, TJP1, CPM, BEX3, GCNT2, CLDN4, EXPH5, AFDN, PLEKHA1
Column: 41598_2025_12661_MOESM1_ESM.pdf-293-Unnamed_2

Genes (11): CAVIN1, GOLGA8A, ANXA2, UNC13B, PERP, CAPN2, CLDN7, SFTPD, IGFBP7, NUPR1, CAVIN2
Column: 41598_2025_12661_MOESM1_ESM.pdf-294-Unnamed_2

Genes (11): RBPMS, GRK5, DMKN, CCND1, FADS3, FLNB, OCLN, TMT1A, ALDH3A2, CRIP2, KLF5
Column: 41598_2025_12661_MOESM1_ESM.pdf-295-Unnamed_2

Genes (11): SPARC, FNBP1L, CFL2, NIBAN2, MINDY2, MYO9A, LLGL2, LGALS3BP, ARAP2, ITPRID2, PROS1
Column: 41598_2025_12661_MOESM1_ESM.pdf-296-Unnamed_2

Genes (11): OTULINL, PAWR, DOCK4, SPOCK2, ID1, CYSTM1, SPRING1, CCN1, UTRN, TNS3, GSTP1
Column: 41598_2025_12661_MOESM1_ESM.pdf-297-Unnamed_3

Genes (10): CAT, SCARB2, PAPSS1, SPTSSA, CNN3, ADGRF5, MRPL14, HPCAL1, ZC3H14, DPYSL2
Column: 41598_2025_12661_MOESM1_ESM.pdf-298-Unnamed_2

Genes (11): PDLIM2, AHNAK, INF2, FN1, CD47, CYB5A, CTNND1, LPCAT3, CTNNA1, FERMT2, NFIX
Column: 41598_2025_12661_MOESM1_ESM.pdf-299-Unnamed_2

Genes (11): NBEAL2, NBEAL1, ARHGAP5, APP, IFI27, PON2, PDXK, PLXNB2, ANXA4, UBL3, PHACTR2
Column: 41598_2025_12661_MOESM1_ESM.pdf-300-Unnamed_2

Genes (11): SELENOW, CCN2, TGFBR2, ATP1A1, SDC4, DAPK1, PRDX5, IL18, GNAQ, ELF3, ERRFI1
Column: 41598_2025_12661_MOESM1_ESM.pdf-301-Unnamed_2

Genes (11): BMPR2, N4BP1, TES, TMEM245, ICAM1, STARD7, NDRG1, ATP1B1, TOR1AIP2, GTF2I, NEDD9
Column: 41598_2025_12661_MOESM1_ESM.pdf-302-Unnamed_2

Genes (10): QKI, STX7, PLEKHJ1, LGALS3, CUX1, TIMP2, STOM, IFT57, LY6E, TMOD3
Column: 41598_2025_12661_MOESM1_ESM.pdf-303-Unnamed_2

Genes (11): PNPLA2, CD46, WFDC2, SYNE2, SOX4, BLVRB, SYNE1, TSTD1, ASAH1, LEPROT, ID3
Column: 41598_2025_12661_MOESM1_ESM.pdf-304-Unnamed_2

Genes (7): SCGB3A1, SFTPA2, SFTPB, SFTPA1, SCGB3A2, NAPSA, RNASE12
Column: 41598_2025_12661_MOESM1_ESM.pdf-305-Unnamed_0

Genes (11): SFTPA1, SCGB3A1, SCGB3A2, SLPI, ELF3, RNASE1, WFDC2, SFTPB, PIGR, NAPSA, SFTPA2
Column: 41598_2025_12661_MOESM1_ESM.pdf-305-Unnamed_2

Genes (11): KRT18, C16orf89, CXCL17, SFTA2, HSPB1, MUC1, CLDN4, CXCL2, SLC34A2, HOPX, CYB5A
Column: 41598_2025_12661_MOESM1_ESM.pdf-306-Unnamed_5

Genes (10): RRAD, PGC, KRT8, KRT19, MGST1, SFTPD, TACSTD2, TCIM, CCN1, C4BPA
Column: 41598_2025_12661_MOESM1_ESM.pdf-307-Unnamed_4

Genes (11): TM4SF1, GDF15, FOLR1, RHOB, FABP5, AGR3, S100A13, STEAP4, ATP1B1, NPC2, KRT7
Column: 41598_2025_12661_MOESM1_ESM.pdf-308-Unnamed_4

Genes (10): S100A14, ERRFI1, LGALS3BP, EGR1, ATF3, SMIM22, IGFBP2, GPRC5A, NKX2-1, SOX4
Column: 41598_2025_12661_MOESM1_ESM.pdf-309-Unnamed_4

Genes (11): BCAM, RASD1, MALL, EPCAM, MT1E, SPINT2, SPINK5, EPHX1, TSC22D1, GSTP1, SDC4
Column: 41598_2025_12661_MOESM1_ESM.pdf-310-Unnamed_4

Genes (9): LRRK2, IRX3, IRX2, SELENBP1, CTSH, MAL2, SFN, CLDN3, CEBPD
Column: 41598_2025_12661_MOESM1_ESM.pdf-311-Unnamed_4

Genes (11): NEDD4L, RDH10, SPTSSA, ATP1A1, DSTN, SELENOW, ADGRF5, SLC1A7, SUSD2, EFNA1, CCN2
Column: 41598_2025_12661_MOESM1_ESM.pdf-312-Unnamed_4

Genes (10): CLDN7, FXYD3, CITED2, SELENOP, TMEM238, AGR2, MDK, DHCR24, PEBP4, PRDX5
Column: 41598_2025_12661_MOESM1_ESM.pdf-313-Unnamed_4

Genes (10): BEX3, ZFP36L1, TMPRSS2, SSR4, AQP3, PHLDA2, MBIP, FAM13A, PTPN13, SDC1
Column: 41598_2025_12661_MOESM1_ESM.pdf-314-Unnamed_4

Genes (10): SEC61G, FOXQ1, UQCRQ, SLC22A31, KLF5, TXN, TSPAN3, ALPL, LMO3, TSPAN1
Column: 41598_2025_12661_MOESM1_ESM.pdf-315-Unnamed_4

Genes (11): LCN2, DMKN, KIF22, GGTLC1, ASPH, TRIB1, CD55, LMO7, MLPH, FLRT3, LPCAT1
Column: 41598_2025_12661_MOESM1_ESM.pdf-316-Unnamed_4

Genes (10): CDH1, TOB1, WEE1, HPGD, TSTD1, SLC5A3, PHPT1, TFPI, HSD17B6, CYP4B1
Column: 41598_2025_12661_MOESM1_ESM.pdf-317-Unnamed_5

Genes (10): APLP2, CLU, SGMS2, LAMP3, RAB25, NCOA7, CD24, ID4, SDR16C5, FMO5
Column: 41598_2025_12661_MOESM1_ESM.pdf-318-Unnamed_4

Genes (11): XBP1, CD151, P4HB, FGGY, ARRDC3, ICAM1, ADAMTS1, DLC1, MPZL2, CD9, ABCA3
Column: 41598_2025_12661_MOESM1_ESM.pdf-319-Unnamed_5

Genes (11): POLR2L, FASN, CFH, CKB, BLVRB, INTS6, HMGB3, CCL2, RHOBTB3, DUSP6, PPDPF
Column: 41598_2025_12661_MOESM1_ESM.pdf-320-Unnamed_4

Genes (10): C19orf33, FKBP2, PERP, TMEM125, IFITM3, PCBD1, TFCP2L1, USP54, ID1, DCXR
Column: 41598_2025_12661_MOESM1_ESM.pdf-321-Unnamed_5

Genes (10): PLXNB2, CLPTM1L, EPS8L2, TENT5A, MRPL14, ENO1, LGALSL, BMP3, CAPN8, SERPINH1
Column: 41598_2025_12661_MOESM1_ESM.pdf-322-Unnamed_4

Genes (10): CAPN2, RASSF7, MID1IP1, RGS16, F3, DYNLT1, LAPTM4B, SPRY4, LSR, ITGB6
Column: 41598_2025_12661_MOESM1_ESM.pdf-323-Unnamed_3

Genes (10): MAOA, TMC5, AQP4, NIBAN2, ENAH, ZNF385B, SOX9, ANK3, C3, TXNDC17
Column: 41598_2025_12661_MOESM1_ESM.pdf-324-Unnamed_4

Genes (11): MTUS1, S100A16, VMP1, CAMK2D, RCAN1, OCIAD2, PRR15L, ELOB, MET, EPHA2, CNN3
Column: 41598_2025_12661_MOESM1_ESM.pdf-325-Unnamed_4

Genes (11): PMM1, SLC39A8, HSPG2, UQCR10, PTPRF, PRSS8, AHR, MAFB, RNF145, NDUFS6, CCND1
Column: 41598_2025_12661_MOESM1_ESM.pdf-326-Unnamed_4

Genes (10): C1orf116, HMGN3, CXADR, DRAM1, YWHAE, NET1, PARM1, ROMO1, TMEM98, HNMT
Column: 41598_2025_12661_MOESM1_ESM.pdf-327-Unnamed_4

Genes (11): TMEM205, EHF, SPINT1, HSBP1, DDAH1, ANAPC11, SCP2, CENPX, COA3, TNC, PRKAR1A
Column: 41598_2025_12661_MOESM1_ESM.pdf-328-Unnamed_5

Genes (11): ADRB2, UGDH, LY6E, METTL26, VWA1, H1-0, NFKBIZ, LIMCH1, EPB41L5, MUC15, PDZK1IP1
Column: 41598_2025_12661_MOESM1_ESM.pdf-329-Unnamed_4

Genes (11): ATP11A, ARFGEF3, PLS3, DUOX1, SERINC2, CANX, HSPA1B, STARD10, NDUFB10, MIF, MYO6
Column: 41598_2025_12661_MOESM1_ESM.pdf-330-Unnamed_4

Genes (11): ANKRD37, CTTN, PGRMC1, MYC, TCEA3, MAP3K13, MFSD2A, BNIP3, CD74, PDLIM1, TCEAL9
Column: 41598_2025_12661_MOESM1_ESM.pdf-331-Unnamed_4

Genes (10): PLK2, CRACR2B, ADIRF, HYI, PRSS22, CPM, EGFR, NT5E, TMEM54, RBPMS
Column: 41598_2025_12661_MOESM1_ESM.pdf-332-Unnamed_4

Genes (11): LGMN, TST, KCNJ15, EPS8, NFIX, ADI1, SMIM14, NENF, KDELR1, PLLP, IGFBP4
Column: 41598_2025_12661_MOESM1_ESM.pdf-333-Unnamed_4

Genes (10): BTG3, TSPAN13, OCLN, VAMP8, PLPP2, RAP1GAP, MVP, LTBP3, SCNN1A, MYO1B
Column: 41598_2025_12661_MOESM1_ESM.pdf-334-Unnamed_4

Genes (11): ANXA4, TXNDC11, GGCT, EMP2, PPA1, NTHL1, S100A11, HBEGF, TMEM141, HES1, LDLR
Column: 41598_2025_12661_MOESM1_ESM.pdf-335-Unnamed_4

Genes (11): MGLL, CCDC57, NDUFS8, CRB3, CTNNA1, ASAH1, PXMP4, LRATD2, MPST, COMT, YAP1
Column: 41598_2025_12661_MOESM1_ESM.pdf-336-Unnamed_4

Genes (11): RAB13, RBM47, PLD3, IMPA2, ALDH3A2, ARPC1A, BCL6, SRP9, NDUFB1, TMEM9, CD63
Column: 41598_2025_12661_MOESM1_ESM.pdf-337-Unnamed_4

Genes (11): PDIA4, PTGS2, TACC2, KRTCAP3, BAIAP2, GPRC5C, VKORC1, CDK2AP2, MYLIP, DHRS3, ERBB3
Column: 41598_2025_12661_MOESM1_ESM.pdf-338-Unnamed_4

Genes (11): HEXIM1, NAA38, METRN, SNX30, ATP5MJ, ATP5ME, ATP5IF1, PTK2, DYNLRB1, ATP5MC1, SH3YL1
Column: 41598_2025_12661_MOESM1_ESM.pdf-339-Unnamed_4

Genes (10): TSPAN4, POLR2I, NEDD9, PTK7, RAB17, ETS2, NHERF2, NDUFC1, AP1M2, AOPEP
Column: 41598_2025_12661_MOESM1_ESM.pdf-340-Unnamed_4

Genes (11): CBX4, NUCKS1, RAI14, RNF181, FNBP1L, ECI1, EFEMP1, ACADVL, CD81, QSOX1, PPP4R1
Column: 41598_2025_12661_MOESM1_ESM.pdf-341-Unnamed_4

Genes (11): CDC50B, CSTB, VAPA, AK2, NDUFB9, THBS1, HINT2, UQCC2, HDLBP, TMED3, PTPRK
Column: 41598_2025_12661_MOESM1_ESM.pdf-342-Unnamed_4

Genes (11): DPM2, MRPL52, HSDL2, STOM, CD46, F11R, MRPS21, TMED10, TOR1AIP2, RRBP1, CYBRD1
Column: 41598_2025_12661_MOESM1_ESM.pdf-343-Unnamed_4

Genes (10): NDUFA2, CAMTA1, RPAIN, SLIRP, PRDX2, KDELR2, TMEM208, LGALS3, NFIC, VEGFA
Column: 41598_2025_12661_MOESM1_ESM.pdf-344-Unnamed_4

Genes (10): MRPS34, ATP5PD, ALCAM, IER5L, ETFB, TC2N, PNKD, DPM3, ERGIC3, YBX3
Column: 41598_2025_12661_MOESM1_ESM.pdf-345-Unnamed_4

Genes (11): GTF2H5, SCOC, SLC25A4, LLGL2, NME3, CHD9, ECHS1, EI24, CD59, COX14, EBPL
Column: 41598_2025_12661_MOESM1_ESM.pdf-346-A

Genes (11): IER3, NFIB, NUPR1, CXCL3, CTSD, GLO1, DPY30, ARHGAP5, GTF2I, TMED2, MGP
Column: 41598_2025_12661_MOESM1_ESM.pdf-347-Unnamed_4

Genes (10): PRDX6, ZNHIT1, CIAO2B, ATP5MF, ALDH2, AREG, NDUFB7, NUFIP2, SEM1, KLF4
Column: 41598_2025_12661_MOESM1_ESM.pdf-348-Unnamed_4

Genes (11): H1-10, TMEM258, NEDD8, ZFAND5, CEBPB, MRPL33, KRT10, GLS, BCAP31, PTP4A1, TKT
Column: 41598_2025_12661_MOESM1_ESM.pdf-349-Unnamed_2

Genes (9): NR4A1, FIS1, BRI3, TALDO1, HMGN2, PRDX1, BSG, PEBP1, NDUFB11
Column: 41598_2025_12661_MOESM1_ESM.pdf-350-Unnamed_2

Paper: PMC12284082 (part 3 of 3)
